Gene lists read by software from the paper's tables and supplementary files (Rummagene). Names were converted to human gene symbols, whatever the organism studied; row order is not kept.

Genes (7): SIRT1, SIRT2, SIRT3, SIRT4, SIRT5, SIRT6, SIRT7
Column: fonc-09-01516.nxml--Sirtuin
Caption: therapeutic potential of sirtuin modulators in treatment of tumor progression by targeting tumor angiogenesis (**Table 1**)  The substrates and pathways regulated by different classes of sirtuinsSIRT1SIRT2SIRT3SIRT4SIRT5SIRT6SIRT7

Paper: PMC6978795
